Source: Rummagene, which extracts columns of genes from supplementary tables. Genes are given as human symbols even where the study used another organism, and not in the table's order.

Genes (10): CSNK2A1, LAMP1, LAMP2, MAP1LC3B, OPTN, PINK1, RRAS, SQSTM1, SRC, TOMM20
Column: 42003_2026_10554_MOESM1_ESM.pdf-18-Name

Paper: PMC13696723
